Source: Rummagene, which extracts columns of genes from supplementary tables. Genes are given as human symbols even where the study used another organism, and not in the table's order.

Genes (25): CCL11, CCL2, CCL3, CCL4, CCL5, CCL7, CXCL1, CXCL10, CXCL2, CXCL5, IL10, IL13, IL15, IL17A, IL2, IL22, IL27, IL3, IL31, IL4, IL5, IL6, IL9, LIF, TNF
Column: nn4c18345_si_002.xlsx-Fig_S2-Fig_S2A_Peritoneal_lavage_supernatant_cytokine_mean_from_n_4_panel_pg_ml; nn4c18345_si_002.xlsx-Fig_S8-Fig_S8A_Cytokine_profiling_of_Control_gLuc_siRNA-Cy5_C12-200_pg_ml_in_serum; nn4c18345_si_002.xlsx-Fig_S8-Fig_S8B_Cytokine_profiling_of_Control_gLuc_siRNA-Cy5_C12-200_pg_ml_in_peritoneal_lavage

Genes (12): CCL2, CCL4, CXCL2, IL15, IL17A, IL2, IL22, IL27, IL3, IL31, IL5, TNF
Column: nn4c18345_si_002.xlsx-Fig_S10-Fig_S10A_Liver_NPCs_pro-inflammatory_cytokine_mean_from_n_4_panel_pg_ml

Paper: PMC11966748
